Paper: PMC13642557
Source: Rummagene, which extracts columns of genes from supplementary tables. Genes are given as human symbols even where the study used another organism, and not in the table's order.

Column: JHA2-7-e70394-s001.docx-3-Gene
Genes (8): ADAM17, TNFRSF13B, HYOU1, PRRC2A, PSTPIP1, ZBTB2, GRIN3B, SEMA3E
